Paper: PMC8632038
Gene lists read by software from the paper's tables and supplementary files (Rummagene). Names were converted to human gene symbols, whatever the organism studied; row order is not kept.

Column: fgene-12-760155.nxml--Gene
Caption: highest degree in our estimated differential network are considered as hubs (as shown in **Table 2**)  Top-10 hub genes in the estimated differential gene network between enzalutamide-resistant and enzalutamide-naive samplesMYCRAC1CDK4TSC2IL2RBLPAR5GNB2GNG12IL6RTSC1
Genes (10): IL6R GNG12 TSC1 RAC1 GNB2 LPAR5 CDK4 TSC2 MYC IL2RB
